Paper: PMC4974817
Gene lists read by software from the paper's tables and supplementary files (Rummagene). Names were converted to human gene symbols, whatever the organism studied; row order is not kept.

Column: v1.xml-Table_2-Gene
Genes (11): AFF3, ARHGEF33, CCAR1, COL23A1, CSMD1, CTNND2, PI4K2B, RET, SCN9A, SEC24D, SLC35G1
